Gene lists read by software from the paper's tables and supplementary files (Rummagene). Names were converted to human gene symbols, whatever the organism studied; row order is not kept.

Genes (6): MAB21L3, DIO2, ACKR2, DIO3, UBA7, CENPX
Column: 1471-2156-14-91.pdf-2-Subclade

Paper: PMC3850513
